Paper: PMC4297187
Source: Rummagene, which extracts columns of genes from supplementary tables. Genes are given as human symbols even where the study used another organism, and not in the table's order.

Column: 10.1177_1947603511414178.pdf-4-Unnamed_0
Genes (7): FOSL1 FZD8 NFATC2 PPARD SFRP1 SFRP4 WNT5A
